Gene lists read by software from the paper's tables and supplementary files (Rummagene). Names were converted to human gene symbols, whatever the organism studied; row order is not kept.

Genes (594): UGT1A1, ULBP3, PAK6, VEZT, VPS35, CD151, MTTP, BCL11A, AKT2, CTDSPL, NR1I2, BMX, SCML1, EZH2, CLDN4, MAPK9, AGTR1, FBXL6, EXO1, PCSK5, TTPAL, MAN1A1, FOXO1, HMX3, NR1H3, QTRT2, PON2, MDM2, ZNF408, ASAP1, ADAM17, LRRN3, JAK2, DNMT1, TPM1, IKBKB, TGFBR2, OSTM1, CDK7, PTK2, VAMP3, B4GALT2, RAPH1, TRPC5, WNT1, NUMB, SOBP, COG8, EEF1D, DOT1L, MCM2, METAP2, ATF7, CLIP1, IDH1, P4HA2, MELK, OAS2, HOXC8, SLC34A2, CKAP4, KCNG4, FYN, IFT43, OR5T2, CDCA3, DGKH, EVC2, HTR3C, KDELR2, ATIC, BCL2L2, NEIL3, APH1A, HMMR, BNIP3L, CEP55, YIPF7, RNFT2, LCK, ATM, KANK3, SRC, SGK1, ST3GAL2, MMP27, CDK2, ANKRD9, PRRG1, DEPDC1, ERI3, AKT1, DDX20, ZIC5, PTPN11, ITPRIPL2, GLIS2, HPR, PRPF40B, CCM2, POLQ, MRTO4, BUB1, SRRD, PCDHGA3, CDK17, POLR1D, P2RY6, XPO5, DST, OR51A7, RGS20, STAB2, PIP4K2C, DLGAP5, LRRN4, FAM107A, FGFR1, ADRA1A, MAP3K8, STAC, CHUK, NAV3, PCDHGB7, WSB2, PCDHGA11, OR2A1, RGS22, MKNK2, TIGD3, HIF1A, NR2F2, RNASE7, AXL, PRKAA1, YBX1, ST3GAL3, WASF2, SEC23IP, WAPL, TAAR8, KIT, SLC20A1, FGFR3, GTF3C6, MYBL1, AURKB, BAIAP2L1, MAP4K3, SRGAP1, YKT6, LTBP1, POM121, EIF3B, CFHR4, DNTTIP2, PYCR3, ZFAT, CDH5, INCENP, ESPL1, IKBKE, RECQL4, OR4D6, JAK1, TCP11L2, CD59, EPHA2, WDHD1, PERP, CCDC59, ONECUT2, VIM, DBF4B, EFNA4, ANLN, EMP1, EHBP1, HIPK4, WT1, HOXA9, KANSL1, KIDINS220, SMNDC1, AHR, EPM2A, PSAPL1, LOXL1, KCNJ8, PITPNM2, SLC38A1, PDGFRA, ANTXR2, RPGRIP1, EPHA5, DNAAF5, TMC2, PTCH2, PRKDC, E2F1, MPO, PTGS1, RCAN1, HROB, VGLL3, TCF21, TNFSF11, SOX5, MAP2K1, RET, ARHGAP39, MPL, LMNB2, FLT1, B3GNT4, KCNN4, NRDC, LAMA4, RPS6KB1, BMP8A, ABL1, DVL1, TLR7, EFCAB14, TRDN, MATN3, PLAGL1, KIF3C, NIBAN2, PPP1R15B, CFI, PHC2, SFRP5, CCNT1, ROCK1, SAXO6, P3H1, RBAK, LYN, PIK3CA, SYNJ2, COL1A1, BCL2L11, TEK, PEX3, ASAP2, ROCK2, DTX2, CTTNBP2NL, ENTREP3, TNFRSF12A, IGF1R, BGN, IRF9, BRD4, ECT2, NTF4, DONSON, DUSP6, CALD1, HS1BP3, OR5I1, BCAR1, COL6A1, NUP98, C7, RARS1, CDC6, CLDN12, KDR, STK32C, LALBA, TGFBR3, DUSP1, ELOA, KLF4, CD63, CST1, TSPYL5, FGD4, PLCG1, TANC1, IFNGR1, ARHGAP18, GART, RAF1, SNX7, EREG, RPP40, MED19, TSPAN31, SMIM21, AURKA, KANK4, P2RX6, PTGIS, PLA2R1, ARHGAP29, OR10K1, BABAM2, ADPRS, TMEM184B, CAVIN2, WIF1, FABP9, CLINT1, PKMYT1, SLCO1B1, RMND1, SLC6A15, FAM20C, CERT1, MCL1, NR1H4, IL15, F2, TUBA1A, FGFBP1, TROAP, SDC1, IQGAP3, ACCS, PTPN1, PIMREG, MTOR, MAST1, CRP, RACGAP1, LAMB1, HNRNPL, STIL, SAMD4B, PROX1, TRADD, TAAR5, IL13RA2, NCAPH, TAF1B, STRN4, CCNF, PROS1, CCNE1, ARHGEF1, PAK4, ACADL, PCDHB3, EPS15, NCAPG, BMP8B, PAK1, KCTD12, EGFR, CDK11A, ADCK5, SARNP, PDGFRL, CENPO, SKA3, SSC4D, NUP37, RILPL2, DDB2, POMC, TYK2, CDCA8, RASGRP2, LRPPRC, SLC22A1, AKIRIN1, CNN3, LOXL4, BUB1B, TPX2, MAP3K7, MYOF, STEAP4, GNG12, FNDC7, HSP90AA1, PLA2G4A, SLC43A3, SORBS2, NCAPD2, ANKRD30A, HDAC1, GTF2A1L, TFPI2, PTGS2, CD207, PPP1R26, BAX, NUF2, PPP1R15A, RITA1, CDK6, IGF1, KIF4A, ADGRF3, SCD, GLI1, PLK1, AMMECR1L, BIRC5, STAT5B, CRBN, CRIM1, PHACTR2, FRMD1, KCNC2, INHBE, TMEM67, OLFML3, TJP1, PLOD1, HJURP, FBXL19, FGF19, HDAC7, JUN, ABL2, TBK1, PPM1G, CCR10, VSTM2A, LUM, TNNT3, CCNA2, TOP2A, DLG5, HYCC1, SH3PXD2A, PHC1, TMEM71, CRYAB, MTA1, RUMY4, HMGXB3, STAT6, RASA2, LTBP2, BCAR3, PINK1, GJB3, NEMP1, GLIPR1, NDRG1, RP9, MITF, ANXA2, KIFC2, USP49, KIF11, TTC7A, HP, CASP2, REL, PTPRN, FOXM1, RLF, CARD6, TESMIN, KIF20A, EFNA5, DSTN, DHFR, SIX3, CEBPD, KIF18A, ZWILCH, KLF7, EML3, LYVE1, PIM1, TXNDC12, CD302, KIF2C, SELP, SYT8, FAM241A, SYNPO2L, NLRP12, NFATC3, CYGB, CDK4, NACC1, ID2, TULP1, PAPOLB, LIMK1, IRAK3, TNKS2, FOSB, MCM8, CDCA5, PRDM16, PPM1D, FANCL, PTGFR, TMEM132D, PRDM5, PLK3, TGFB1, TMEM106C, ULBP2, GTF2B, PTPRE, PCDHA10, USP44, SPINT1, NEDD1, TAMALIN, ARID5B, PCDHGA8, NMI, SNX21, PSRC1, PRKCQ, KLRF1, MMRN1, COMMD1, IGF2BP1, ITGB1, RHPN2, DYRK1A, SUPT7L, RBM19, MKI67, AKT3, RUNX3, PRKCD, E2F7, C16orf89, TMTC3, SH3BP4, CCN4, EML4, SLC1A5, TTYH3, GTF2IRD1, MCM9, RBM27, PLK4, MYBL2, CAMK2B, ZC3H3, GUCA2A, SLC29A1, TSC22D4, GAS2L3, ERRFI1, ELK3, SLC5A6, SLC26A6, TXLNA, STAC3, KRT34, TOP1, KDM6A, EME1, POM121L12, SIPA1, SPRED1, SLC16A1, GTSE1, MAP2K5, YEATS2, ERBB2, PIK3CB, SPDEF, ARHGAP20, KDM6B, STRA6, TMEM200B, PIK3CD, RAB10, CD81, DIABLO, CDK1, PARP1, TNFSF4, PUF60, MYC, TBX4, SCNN1A, PDGFRB, NHEJ1, COL5A1, SMS, PLEKHM1, PGP, PTPRF, MAD1L1, METAP1, XKR8
Column: MSB-15-e8323-s002.xlsx-2_SR-DU_p-values-Dataset_Table_EV2_Clinical_impact_of_DU-SR_in_pancancer_and_each_cancer_type; MSB-15-e8323-s002.xlsx-3_SR-DU_beta-Dataset_Table_EV3_Clinical_impact_of_DU-SR_in_pancancer_and_each_cancer_type
Caption: the pairwise interactions that pass all four steps described above, is scale‐free (Fig 1C, **Dataset Table EV2 and EV3**)  Dataset Tables EV2–EV26 and EV28–EV35  Click here for additional data file

Genes (614): NUMB, GDF15, NUP50, PHYHD1, RNF13, DLG5, CTDSP1, TNFRSF10A, PPP1R26, AADACL4, FUBP1, ST8SIA3, TRAF6, PVR, SATB1, AVPR1B, HNMT, FLT1, LSR, RPH3A, GPALPP1, TGFBR2, ESCO1, RPA3, OS9, SLC38A10, IFT43, PDK1, ABL1, IFNA13, TNFRSF10B, NFE2L2, CNTNAP2, HSDL1, LRCH1, CELA2A, KDELR3, ADAMTSL5, MRPL57, CHST6, TBC1D5, ADAMTSL3, DHFR, ZBTB38, TRIM22, AKAP11, ABCA7, RBMS3, SLC46A3, SYNPO2L, CAPN9, THAP4, TNFSF13, NPY5R, KDM3B, GLDN, AURKC, B3GALT5, ZNF397, CYB561, XRCC5, CLDN4, PLK4, GSR, EXD3, STMN1, LGALS4, KRT12, CASP9, MPHOSPH8, GIT1, HCFC2, TLR3, DDR1, MYL3, IL13RA1, ARID4B, DSG4, KIT, TTPA, TTPAL, FCER2, CENPI, TUBB1, PAK4, DHRS9, ZWILCH, ZRANB1, CDH13, PRMT2IP, CLU, CYP4Z1, PICK1, ASB4, LGALS7, DZIP3, ERRFI1, CBLB, THAP3, CYFIP1, AR, NUP85, PSMG1, GART, RASSF7, MGMT, CAPN5, RNFT2, CRABP2, ENOX1, MAP2K2, AKT1, ADCY8, EHMT2, PLPPR3, CAPN12, TSLP, ARFGAP1, PTGER3, SORBS1, SNTB2, GIPC1, LCN6, GIGYF2, PIK3C2A, MRPS26, NT5M, LTBP3, ASTN2, TMC1, ZNF282, SDCBP2, FBXO3, NLRC5, E2F8, SEC23IP, PGM5, ITPR2, TRUB2, PRCC, WDFY3, PTPN6, PCDHB11, CYSLTR2, INPP5A, SLK, BCL2, PI4KA, CDH16, CDH24, TTC39B, VTI1B, ZNF426, FGFR3, CABP5, CHST9, C8A, CABLES2, PARP1, BICC1, CDK16, ABLIM2, MRTFB, YTHDC1, CES3, ANXA2, TSSC4, GARIN4, TSC22D1, RIC3, TRAK2, RDM1, CNMD, SLC15A1, NCAPG2, PIK3CB, KRT6A, CAVIN2, MYPN, SLC16A3, KANK4, ANO5, STN1, C8orf34, KIAA0513, RASL11A, KLHL1, H6PD, BCL2L1, PEBP4, CAPN6, STMN4, CLMN, MKNK1, AURKB, SETDB2, TSPAN4, ACOT11, ADGRL4, MAST4, MRPS18A, CD2AP, AHI1, CFAP206, TRIM34, HNRNPR, DAP, HPR, FGFR2, PHF3, LIMK1, NFAT5, TEDDM1, FGF14, CDH5, FOXO1, ITGA11, LBR, LGALS3BP, PIMREG, PDLIM4, KCTD20, AXIN1, DZIP1L, OMD, PAIP2, SOX7, CRTC1, BRD2, KCNS3, PCDHGB6, PIM1, TOP2A, CCNDBP1, GPRASP1, F12, SYT15, EDNRA, GLIPR1L1, UTRN, EGLN2, TEC, CPN1, EYA3, BRD4, TSLIG2, NAP1L5, MAP4, IL6ST, JAK2, AMOTL2, DCBLD2, PRSS23, ASB9, KREMEN2, RUNDC3B, ITGB4, HECTD2, CD302, INCA1, PDGFRA, PCDH20, OIT3, CEP135, UBR1, FAM53A, AQP2, KNTC1, ATMIN, MAP3K8, MDH1B, DAZAP2, ECM2, SAT2, RALGAPB, KIAA1191, TBL3, INSR, CTTN, FAM149A, SGMS1, CASP2, RET, CBY1, NDUFA10, TMEM177, JAK1, BMP1, TOP1, IKBKB, ST6GALNAC6, RBSN, ZNF609, TMX2, NOSTRIN, LARP4B, PDPK1, HRH3, OSBPL10, CITED2, SLC35B1, SORBS2, MAP2K1, PREPL, TYK2, EHMT1, CYP19A1, C3AR1, TYMS, NDUFAF1, SYNPO2, SHH, ERBB2, HHLA2, SRGAP1, PRRG2, FFAR3, TGFBR1, DYNC1LI1, RAF1, CCNF, HMGA1, RPH3AL, COL11A1, PPARGC1A, CLCNKB, DNMT1, CBX4, EPHA2, HBG2, PIP4K2C, CHODL, CENPM, PIK3CA, RIOK3, CGNL1, CRAMP1, ARID5B, UTP14C, TFAM, NUF2, CLEC16A, B3GNT6, LRRC59, ITSN2, MAPK1, TSPYL4, PDRG1, PRKCQ, B4GALNT2, NEK9, FLT3, TADA3, GPR68, WBP2NL, SHCBP1, PTGDS, BRD3, USF3, DMXL1, ARID3A, WEE1, FCAR, CASP7, EPHX2, BARX2, NACC2, TNS2, ADAMTS18, LAMB2, MEIS3, FCHO2, MAP3K7, BCL10, EME1, SIRT1, SELENOP, ARMC2, HOXB5, ZBTB16, CHRNB1, SH3BGR, TEK, OR52W1, SCMH1, SARAF, CBLL2, CRELD1, CCL13, TECTA, GSTO1, HDAC6, PARP2, CYP7B1, PAXBP1, AZI2, ADAMTS17, LCN15, TOP1MT, PCDHB4, SLC25A30, USP54, MTIF3, SLC29A2, C6orf89, FAT2, BHLHE40, ITIH4, MAPK4, WWC2, TXNIP, MBLAC2, AMFR, CASP14, MELK, ZNF619, SIAE, EAF2, ZMYM5, RNASE4, PPM1D, CSMD1, CDAN1, PPP1R15A, DNAJB12, POLQ, TMEM59, TPX2, CMYA5, FSTL5, SCARB2, PIKFYVE, EOMES, GAB4, BRAF, MMP15, INHBA, IGF1R, MAPT, PAK1, TRAF2, PIK3IP1, FGFR1, MED13L, SKA3, PALS1, AURKA, TMEM184B, EGFR, CCDC97, TMEM183A, IPMK, MAGEA11, FEV, NEGR1, MYOZ1, MYOD1, CTNND1, SPMIP2, PFN2, CDC14B, PLS3, BCL2L2, ZBTB17, USP38, TSPYL1, CD200, HAS3, MAP2K5, CCL22, BMPER, CHCHD3, LRAT, LMNB1, F10, ZNF24, DLX4, TOP2B, MAST1, XYLT2, PTAR1, DLX3, STAT5B, BTD, IFNA21, JMJD1C, TRIM28, RHBDF2, MRPL51, PRUNE2, MACF1, SLC30A4, CHEK2, NECAP2, FMO4, CASP10, E2F1, COL1A1, ELF1, ZWINT, COX4I1, CADM2, NEXN, CTDSPL, RBFOX2, AKT3, PTK2B, RASA2, CYP4X1, CYBRD1, TNFRSF12A, NSD2, PCM1, EPHA6, DOT1L, FAIM2, NOL3, KMT5C, POLK, EZH2, ABCA6, PHACTR2, SIK3, XRCC3, HOXC11, JAK3, UHRF1, PHF11, DTX2, PMP2, RFPL4B, MAPK8, VEGFA, PGD, NFIB, RNMT, POFUT4, PORCN, TNFSF11, SECISBP2L, CBX6, OSBPL7, FGD6, DNAAF5, MFRP, RPGRIP1L, KIF17, ATG2B, MTOR, BRD1, G3BP2, AKR1E2, CCL11, PDGFRB, ZBTB47, DRD3, TIGD3, PDE2A, BAX, IL11RA, HSP90AA1, CD53, LTC4S, PCDHGA2, TRAIP, S1PR1, LGI1, SHTN1, TXNDC15, PROS1, APP, FIG4, ATXN7L1, SFTPD, TGFBR3, NOS1AP, CNPY3, ATF7IP2, BRD7, DCK, BIRC5, ROCK1, CHEK1, CDKN2AIP, NOS2, KSR1, DOCK1, ZNF415, MAPK10, C16orf78, CHRNA6, BMX, RXRA, NACA2, SKA1, PRORP, BIRC3, MYO6, OSBP2, CHD1, SCN7A, SRC, DDO, SHOX2, WFS1, NUSAP1, CDK4, POLA1, CCNE1, PNRC1, NBR1, EIF2AK1, TNKS2, KIFBP
Column: MSB-15-e8323-s002.xlsx-2_SR-DU_p-values-Unnamed_1; MSB-15-e8323-s002.xlsx-3_SR-DU_beta-Unnamed_1
Caption: the pairwise interactions that pass all four steps described above, is scale‐free (Fig 1C, **Dataset Table EV2 and EV3**)  Dataset Tables EV2–EV26 and EV28–EV35  Click here for additional data file

Genes (590): FAM174C, SNRPN, RPL36, SCD, FYN, APOL4, UBAP2, MET, JSRP1, RAF1, EGLN1, TIPE1, SPRED1, PIAS4, METAP1, TCEAL1, BMP1, MYDGF, PLIN4, MASTL, PDCD4, METAP2, APC2, CMPK1, SHC2, CD209, CREB3L4, ZNF69, C19orf25, TMEM205, EP300, ALK, NR1H3, MAP3K8, SH3GL1, TAFA5, STAP2, STXBP2, SPRN, ZFP64, SMARCA4, STK3, YJU2, GLI2, RETN, CSNK2A2, TIMM29, CHRNA7, MAPK8, C19orf53, RFX2, ATR, CSF1R, MAPT, HMG20B, LRRC19, ATP8B3, NFIX, SNAP23, CSNK1E, HNRNPM, MIEF1, MTMR10, KLF1, PARP1, EPHA2, VPS39, HINT3, SREBF2, CNN1, NDUFS7, XAB2, APBA3, LIF, CDK7, DAB2IP, SHD, CHEK2, ABL2, DNASE1L3, FASN, YJU2B, MTM1, AP3D1, TRMU, RPS15, PRKCB, SORL1, LYN, SYK, HDAC3, REXO1, DHFR, PTPN11, IDH1, LIMK1, PLPP2, NR1I2, MAST1, CAPRIN1, CSNK1G2, MMP1, MEI1, PRKDC, HAUS6, TEK, SSTR3, TOP1, MTOR, PRDX2, SPPL2B, NBN, PPAN, CDK1, VMAC, DENND4C, THBS1, CBX8, NOP10, EIF3D, ADAMTSL5, SECISBP2, EVI5L, RPS6KA2, PTK2, APOL3, TSEN54, MKNK2, UHRF1, WEE1, CLK2, POLR2E, ITGA6, CAPN3, TUG1, TP53, MISP, FLT3, CLPP, PGP, ZNF791, CERT1, SAMD1, MAPK14, PDCD1, ZGLP1, ZNF440, ZNF763, ZNF770, TJP3, CHEK1, CRYL1, ABCA7, ARHGEF18, TRAPPC5, CELF5, TAPT1, NCLN, BUB1B, SAFB, KLHL9, KCNH2, EBI3, RNF185, ICAM3, PLPPR3, DAZAP1, DCAF10, PSMC2, ZBTB9, KNL1, IDH2, CKMT1A, ADAT3, CCDC69, TUBGCP4, FBN1, DPP9, ROCK1, TLE5, ZNF77, PDK1, BIRC5, ERBB2, STK11, SLC10A7, TNFSF14, RAD23A, KDR, ZNF557, CNN2, DYRK1A, HAUS2, RHBDD3, TUBB, ARRDC5, CD163, HEXB, ICA1, MEX3D, ZNF433, ASB13, HK2, PRKCSH, CALR, GADD45B, AXL, FBXO3, PLK1, ACSBG2, BRAF, GOLGA8A, PALM, HDAC2, ZFR2, SLC1A4, ZNF358, BORCS7, ILF3, RAVER1, ARHGAP45, NRTN, PLIN3, PRR22, TMIGD2, ADAMTS12, FBLN1, S1PR2, DRD2, C22orf31, ADSL, LONP1, NANOS3, DUS3L, CX3CL1, MDM2, ACER2, SIRT6, ZNF846, ASAP2, IL27RA, CHAF1A, MAPDA, TCF3, PGBD4, CHUK, DCK, PPARG, TOP2A, JAK2, UBXN6, CELSR3, NDUFA11, MCOLN1, SLC12A6, RYR3, TBXA2R, MRPL54, ARHGAP11A, PTK2B, S1PR5, SDAD1, SMIM24, WDR18, HSD11B1L, PDE4A, CDIN1, TYMS, TYK2, AURKB, MRE11, CDK4, PLIN5, ANK3, CREB3L3, KIF11, TNFSF11, S1PR4, AURKA, CDK9, CBX6, PCGF5, PODNL1, PAK1, LAMA4, LRG1, ZWINT, KLF13, CDH5, AKT2, CEP152, TRMT2A, SPC24, GRAP2, FGFR3, KLF16, PCSK4, SLC16A1, CIRBP, UQCR11, SRC, BNC2, MAP2, RET, GNA11, AQR, RNF208, PSMB5, TMED1, SF3A1, CTXN1, MRI1, TCF20, GPX4, PACSIN2, CTPS2, GZMM, EIF3G, MCM5, HOOK2, SMO, PPP3CC, CDK2, BRF1, CARM1, AKT1, MAP3K7, ATP5F1D, ZSWIM4, FUT3, CCDC117, MBD3, SLC60A1, KCNJ8, SLC22A2, PEAK3, CDK6, MICOS13, PLCB2, ZNF439, CC2D1A, FMN1, QSER1, FGFR1, SNU13, MAPK10, ROCK2, TNRC6B, PIN1, PCP2, FBXL12, VAV1, OGT, HMGXB4, STAT5B, PTGER1, RANBP3, CRB3, RXRA, TGM5, CLEC4G, ADAMTSL1, EIF4ENIF1, NICN1, LMNB2, CCDC158, TNKS2, ZNF491, PLAA, YIPF2, NAPRT, CHERP, MAP2K1, LYL1, HMGB2, MATK, CDC34, KDM4B, PARP2, DCAF15, ZNF136, SMARCA2, TICAM1, CRTC2, GCDH, EEF2, H1-10, PIM1, SAFB2, ZNF555, PDGFRA, IKBKB, MAP2K5, POLA1, BSG, GNG7, SLC39A3, PIK3CA, TIMM13, BAX, TRIP10, ALKBH7, NACC1, IGF1R, IFI30, KEAP1, LCK, EGFR, LSM7, RNF126, PLK3, KCNC1, RPS6KA5, SBNO2, MPDZ, DENND1C, PRKCQ, COL5A3, GNA15, HIF1A, GADD45GIP1, RRM1, APOL1, MAP2K7, TRIM2, MAPK1, PRKAA1, REEP6, DOT1L, FZD4, AMH, PI4KB, KIT, COPE, CENPM, DAPK3, MEIS2, OFD1, ZDHHC21, NFIC, BTK, UBE3A, BCL2, ANGPTL4, FBXW9, DNM2, ZNF266, TTC17, FZR1, FNTB, ZNF625, BCL2L2, KRI1, HDAC6, TUBA4A, ZNF48, NTRK2, CTNNB1, PNPLA6, TIMP3, YES1, ATIC, MGLL, ZBTB7A, SLC27A1, RBX1, FCER2, ZNF562, HERC2, ZNF174, CBX1, DEPDC5, PDGFB, JAK1, ICAM4, GART, POU2AF3, JAK3, HDAC8, FLT1, PIP5K1C, PPP1CA, PHF21B, DHRS11, ALKBH6, HSP90AA1, BTBD2, SLC5A4, PPARA, INSL3, CRYBA4, ICAM1, FARSA, TUBB1, PTBP1, SLC5A5, CDC37L1, TIMM44, FNBP4, ELANE, SF3A2, FLT4, GIPC3, SEMA3G, EIF2AK4, MAP2K2, PSMB1, SNAPC2, ANKRD24, FAS, SIRT1, CFD, MLLT3, PLEKHJ1, GTSE1, MPND, ODAD3, ATP8A1, TRAPPC6A, FBXL17, NUP62, CSNK2A1, TLR7, CMTM5, ACTC1, FSD1, POLRMT, SGTA, HDAC1, DOHH, ABL1, ERBB4, AURKC, CSF2RB, XPNPEP3, KANK3, MAP4, ATCAY, LCN12, NOXA1, LDHD, BCL2L1, MIER2, ZNF554, BMX, COL1A1, PSPN, PLCG1, QTRT1, MRPL4, MOCS3, FAHD1, THOP1, FUT6, SLC3A1, ZSCAN29, TTLL12, FGFR2, C3, CBARP, FREM1, IL12RB1, PRDM11, UBR1, ATP10A, ADGRE1, NUP50, SHH, CCL25, PDGFRB, MAPK9, PEX11G, UBL5, KANK2, DNMT1, SEMA6B, PTPN6, CAPS, FGF22, TNFSF9, FSTL3, NDUFA7, TLR9, ZNF700, APOL2, RFX1, ZNF441, DORIP1, RPL3, TEKTIP1
Column: MSB-15-e8323-s002.xlsx-4_SR-DD_pvalues-Dataset_Table_EV4_Clinical_impact_of_DD-SR_in_pancancer_and_each_cancer_type; MSB-15-e8323-s002.xlsx-5_SR-DD_beta-Datatset_Table_EV5_Clinical_impact_of_DD-SR_in_pancancer_and_each_cancer_type
Caption: the pairwise interactions that pass all four steps described above, is scale‐free (Fig 1C, **Dataset Table EV2 and EV3**)  Dataset Tables EV2–EV26 and EV28–EV35  Click here for additional data file

Genes (632): MKNK2, RAVER1, ABLIM1, MIB1, RARB, SKI, KDM6B, ERBB4, TNFRSF25, CSNK2A2, ATAD3A, ABL1, TOMM34, ID3, NECAP2, RERE, MPHOSPH8, HDAC8, CRTAC1, PLOD1, KCND3, COPS3, AGRN, MRTO4, ALK, SYCE1L, PEF1, MEN1, PLEKHN1, TNFRSF9, MAP2K5, CRYBG2, CCDC33, EIF4EBP1, TSSK3, TRAPPC3, DTYMK, WEE1, ATP1B2, LRRC47, GFRA1, ADRA1A, EPHA2, MRPS15, DNAJC16, NR1I2, TLR7, CLSTN1, SLC25A33, NCOR1, NUP58, RCC1, FAAP20, C1QC, FUCA1, TLR9, PADI2, MASP2, ACADVL, KCNAB2, PLK3, GSR, GPATCH3, SELENON, GPR157, MARCKSL1, TOP1, SNRPD1, MGLL, IQGAP2, PEX14, RPL21, TBX22, SERPINB8, JUP, COL8A2, SLC45A1, CRYM, SDF4, C1QB, RNF6, NBPF1, RNF125, ESRP2, XIAP, BMP6, EPHA10, MAPK1, EFHD2, CALML6, AQP12A, ARHGEF12, ZNF362, CPA3, TMEM54, MAP4, RET, KIF11, SLC46A3, BRWD1, YPEL1, ZNF555, ZBTB17, ATP8A2, MFAP4, HMGB3, ALPL, ATAD3B, NBN, NOC2L, SSU72, HPCA, BTK, MAP3K8, PALM3, ZNF560, ISG15, ADORA2B, KLK8, TARDBP, SRC, HSPG2, PTPN6, GPR153, MTHFR, CAMTA1, DNAJC3, HDAC6, PRKCB, RIPK1, LLGL1, FGFR3, UHRF1, LSM10, PDK1, KLHDC7A, PLCH2, BCL2L2, CROCC, RNF112, NHP2, ABL2, LCN10, RPS6KA1, MTOR, ADRB3, BRCA2, TYMS, AJAP1, RSRP1, MAD2L2, SIRT1, AKT2, NOL9, ROCK1, BAX, FLII, TGFBR1, PTK2B, TCEA3, STX12, CENPM, PLEKHM2, UBE4B, KREMEN2, MAN1C1, PERM1, KLKB1, SPEN, SPSB1, UGT2B28, MIB2, SIK3, METAP1, HASPIN, MTMR9, MED18, ASAP3, PTPN11, IGSF21, PPM1D, PTK2, CPAP, LNX2, LDLRAD2, FCN3, AKR7A2, RPS6KA2, CGNL1, USP22, INTS11, BCL2L1, RAP1GAP, PLK1, NPHP4, GJB3, BMP1, PIH1D1, MAP2, C1QTNF12, SAMD11, ATP13A2, ARHGEF16, BCL2, CORT, TNFSF13B, DNMT1, NLRP13, CTNNB1, WIPF1, ZWINT, DRD3, RAX2, RCAN3, PADI1, SCNN1D, CPTP, CCDC28B, MFAP2, SETBP1, LIMK1, EPB41L1, TCF4, IKBKB, ROCK2, USP39, MTIF3, CPAMD8, MAPK10, PANX2, ABHD3, MRE11, SH3BGRL, PLEKHG5, EZR, IDH3G, RAD51, C1orf122, KCTD9, CMTM4, UBE2N, CCDC144A, PAFAH1B3, MRPL38, SYF2, NCAPG2, COPS8, LDLRAP1, EXOSC10, AGMAT, RBBP4, EGFR, GLP2R, TINAGL1, MAST1, RCC2, ALDH4A1, RPS6KA5, C17orf100, DRD2, KCNJ8, WASF3, DNAJB12, PAGE2, CDK6, CDK16, TMEM200B, TNF, ACOX2, HDAC2, CDK4, RNF19B, NHSL3, MAP7D1, DOT1L, ZBTB48, ACAP3, MAP3K6, ANKRD39, FGF22, ACTL8, KDR, UBE2J2, TRAPPC6B, KCNAB3, B3GALT6, MFHAS1, AURKC, ARHGEF10L, JAK1, C1orf216, BNIP3L, SLC9A1, SNRPB, TRNAU1AP, FAS, ATR, UTS2, KCNH2, EXOSC8, PABPC3, CASZ1, GPR3, CNR2, FBLIM1, BEST1, KIT, CHAF1A, ZBTB8A, IQCC, ZBTB40, HMGCL, CRBN, LUZP1, ICAM3, TMEM201, ZNF214, RORA, FHAD1, MAPK8, TAF12, MCM2, GALNTL6, KANK2, AHDC1, POLR3E, DHRS3, MORN1, INCA1, BMX, SYNC, KDF1, PMP22, MET, USP14, KLHL32, KCTD20, ENO1, TNFRSF4, PDPN, UFSP2, PUSL1, MADCAM1, RBP7, CDK1, CHD5, PTPRN, VWA1, TYK2, LCK, C1orf159, JAK2, NIPAL3, C1QA, H6PD, TEKT3, RER1, PDGFRA, PSMB5, TOP2A, SSRP1, GPBP1L1, TP73, PTP4A2, AR, HIF1A, CDCA8, BSN, ZBED3, CAMK2N1, ELF1, SRM, GJB4, SYK, IGF1R, EYA3, AKR7A3, CHEK1, GTF2E2, TOM1L2, FSTL3, AGTRAP, BICDL2, NEGR1, MAP2K1, TSLIG1, GABRB3, SLC25A34, CLCNKB, PANK4, NPRL2, FLT4, CHEK2, ABCC4, LRRC55, DLGAP3, ESCO1, LYPLA2, RFC3, FUT3, IRS4, PARP2, TUB, BRD4, ZNF77, GTF3A, TNFRSF1B, TMEM240, THAP3, MXRA8, RUVBL2, SDHB, PRKCZ, PRKCD, PI4KA, NR1H3, MED16, IDH2, HECTD1, TUBB1, CDK8, FLT3, USP12, MEGF6, CDCA5, ACER1, CARTPT, MAPT, EPHB2, AQP7, TGDS, AURKB, AGPAT5, ZNF274, PPP1CA, PALM, POLR1D, GHRHR, NMBR, ATM, KLK3, CSF3R, PNMA2, CIROZ, SHISA2, DCK, RPL11, PARK7, PPARG, KIAA2013, MAP2K2, GJA4, ZNF813, XRCC2, CTRC, CKMT2, TNKS2, ATPAF2, TAL1, PPP2R1A, SMCR8, PER3, CDK7, LRRTM2, CSMD2, SMG5, H2AC4, JAK3, UBE2F, ALG5, POLA1, LCN6, PLEKHA1, YES1, AURKA, APLNR, WDR7, ENPP6, EIF3I, UBB, HSPH1, MMP23B, SCD, CLCN6, AURKAIP1, LYL1, REEP6, CD59, ALOX12B, COL16A1, ECE1, BAZ1A, ARHGEF19, ARHGEF10, STOML2, DIRAS1, SLC66A1, ZSCAN4, DFFB, JUNB, RAF1, ZDHHC18, SLC16A1, SLC25A39, ATIC, PHOX2A, MMP27, CLIC2, PRKCQ, PDGFB, FASN, C1orf174, OPHN1, BIRC5, CHD3, ZNF407, KLHL17, STAT5B, AXL, PDGFRB, PTAFR, TRIM62, HDAC1, OXGR1, MRO, PSMB1, PPAN, MAPK9, PIGL, ZNF286A, GOT1, MIIP, ADPRS, ZNF213, SMYD1, GABRG3, RXRA, MT3, GATM, ERBB2, CCNL2, PHGR1, HES4, GALE, PRKAA1, SFN, PEX10, HTR1D, ACOT7, PAK1, SLC1A2, TNFRSF14, PIK3CD, CACNA1F, VAMP3, HS3ST3B1, RRM1, PIK3CA, EFNB3, RUVBL1, ERLIN2, ZNF366, TEX264, RPS6KA3, MTMR6, GABRD, PIM1, APC2, PADI4, IDH1, PARP1, MAF, XPO6, VPS13D, DVL1, ATG10, MECR, THAP4, SPOCD1, INPP5F, ZBTB18, MRPL20, RASL11A, ICAM1, SDHD, PI4KB, CDK11B, FGFR1, TEK, FAAH, MCPH1, HDAC3, FBXO44, TAS1R3, PLCG2, PPP2CB, TNFRSF8, CSF1R, TAS1R1, KIF1B, DDI2, YARS1, TUBB, E2F2, FBXO6, TSPYL4, TNFRSF18, VPS4B, CUL3, CYB5D1, RPL36, GLI2, GPN2, ZNF320, KDM1A, QTRT1, EBNA1BP2, CLIC4, CRYL1, PIKFYVE, FREM2, NAPRT, PHC2, CTAGE1, RUNX3, TMEM88, DYRK1A, POTEH, NUP62, DRG2, CCNB2, CDK11A
Column: MSB-15-e8323-s002.xlsx-4_SR-DD_pvalues-Unnamed_1; MSB-15-e8323-s002.xlsx-5_SR-DD_beta-Unnamed_1
Caption: the pairwise interactions that pass all four steps described above, is scale‐free (Fig 1C, **Dataset Table EV2 and EV3**)  Dataset Tables EV2–EV26 and EV28–EV35  Click here for additional data file

Genes (111): XPO1, CDK1, NLN, MAFA, RHEBL1, IQGAP1, RRAS2, KLHL17, GAPDH, RPS3, BAD, CAST, UBE2N, CAPN1, CTSG, PLG, HRAS, SMARCD1, NCOA1, KCNK3, SGO1, CCNE1, TRAF6, DDX3X, NCOA3, ARL3, RUNDC3A, RPL23, PRKCH, PIK3R1, PCNA, UBE2D1, IL16, GBP2, PDCD7, RAG1, YKT6, CDKN2B, PPP1CA, CALM1, RAC1, PTPRR, APOB, VPS16, KAT5, GLRX3, RBL2, ITGB3BP, RAD54B, CRY2, YWHAQ, CENPF, NFKBIA, COPS5, TH, COPB1, GNAI3, NEDD8, DYNLL1, PTPN7, TAL1, VIM, RAB10, UBQLN4, SEPHS1, KRT8, MCM7, ESR2, NUMA1, BTF3, COPS6, CSNK2A1, EIF4EBP1, WBP11, CDK2, PRMT5, MED14, KRAS, GTF2H1, HSP90AA1, ZMYND11, CCNB1, MEN1, DNAJA3, TUBG1, NFKB2, PSMB4, PRKCZ, TRIP13, ATM, RBP1, ITCH, RAB37, CSNK1A1, GNB2, ARF3, YWHAG, HDAC1, STAT3, PATJ, CALM2, CLTC, ACTB, FANCF, TUBA1B, TCL1B, GRB2, GNB1, PDCD6, DOK1, CDC42
Column: MSB-15-e8323-s002.xlsx-6_SR-PPI-Dataset_Table_EV6_PPI_SR_network
Caption: the pairwise interactions that pass all four steps described above, is scale‐free (Fig 1C, **Dataset Table EV2 and EV3**)  Dataset Tables EV2–EV26 and EV28–EV35  Click here for additional data file

Genes (125): SUMO2, RGS2, MAPK12, MS4A1, GNG3, JAK3, RNF126, YWHAH, COPS2, KAT5, CDK2, LGALS13, ERCC2, DDB2, PHF21A, KIT, CLNS1A, TLR2, EFEMP2, CYFIP1, RASGRP1, NFKB1, ABL1, MCM7, STAP2, POLR2B, SAT1, GOLGA4, TCF3, MED29, PPP2R5A, FAS, GADD45B, MTNR1B, GPRIN2, PPP1R14A, SLC2A4, NOS1, YEATS4, PARP1, MDM2, USP16, ACTC1, RANBP3, RB1, SMAD9, HDAC6, HSPB8, CUX2, VIM, CSNK1E, SIN3A, CHMP2B, EPB42, ENO1, IPO5, ATN1, TCF7L2, CRKL, CAMK2B, ATF7IP, LDOC1, AKT1S1, CDC42EP2, EPB41, SEC61A2, SENP8, RIN1, RBBP4, MCM5, IQGAP2, EGFR, DRG1, PPFIA3, NUP62, TUBA1B, PTEN, RAP2A, SLC18A2, RGS5, MAP3K11, BCL2, RXRA, YWHAG, HMGB2, USHBP1, APLP2, CDK4, FEZ1, PRKACA, CALM1, SHROOM3, NEBL, HDAC1, TRAF6, SCN10A, UBE3A, NTS, CDK1, GNG7, SMAD1, COPS5, PPP5C, PICK1, DDX17, RBL2, OLFM2, RAD51, TNPO2, MYO9B, PPP3CA, TUBGCP3, ZBTB16, MAPK1, UVRAG, SEPHS1, EWSR1, SRGN, RIMS1, CDKN1A, SMAD4, USO1, IGSF21, SMAD2, TRAF7
Column: MSB-15-e8323-s002.xlsx-6_SR-PPI-Unnamed_1
Caption: the pairwise interactions that pass all four steps described above, is scale‐free (Fig 1C, **Dataset Table EV2 and EV3**)  Dataset Tables EV2–EV26 and EV28–EV35  Click here for additional data file

Genes (984): CHD7, CSNK2A1, TNK1, MKNK2, ULK4, KIF1A, BCL6, HLTF, STK38, NR0B2, RARA, GTF2E2, TAP1, KLF10, SIN3B, STK16, PDIK1L, PRPF6, IGF2BP1, GATAD2A, TOP3B, POLR2A, TRIP4, PSMD13, TFPI2, ING1, GAK, FRK, FLII, CDK8, ZBTB16, SRPK1, GRB2, ING2, KDM4D, MAPK14, JMJD4, CYB5R3, SMAD4, CDK18, APOBEC3B, PRKD2, HDGF, EIF2AK1, BEGAIN, CHD2, LDHA, CDK11B, GNAI1, CCL2, MEF2A, APC, CBX1, IL3, BLOC1S1, TNK2, MED20, FKBP1A, IPMK, STRADB, PTK2B, ACTL6B, ASNS, SOS1, ATXN7, TUBA1B, BTF3, FBXO17, TAF3, ANP32A, EED, CHAF1A, CDA, BAZ2B, GLI1, USF2, NME1, WDR5B, FTSJ3, H2AZ1, CAMK2D, TAF4, MED12, HRAS, AK2, ZFP36, ARID1B, AHR, SGK1, NUDT6, IGFBP4, ESR1, HNRNPA2B1, CPA2, SLC13A5, CTSD, MVP, DUSP4, GAPDH, PARP1, CCNH, PRKCG, DNAJC13, BRCA1, TRIB1, FAM162A, APOBEC4, CCNT1, DPF1, INO80C, PRKDC, KAT2B, FUBP3, CDKL4, ACVR2A, LIMK1, TESK2, CCND2, CHKB, EHMT2, HDAC10, ESRRA, PPP1R3A, CLCN3, DMAP1, GTF2I, ELP4, KDM2A, MAP1B, TUBB, EGR2, FGF1, BHLHE40, TAF1A, MAPK10, ASH2L, CHUK, ARIH2, HOXB4, ATF3, RIPK3, CDK17, THRA, PTK6, NR2F1, MAP2K6, EPHA2, TAF6L, S100A9, CLK3, HPRT1, PITX1, AKAP1, HDGFL2, SH2B2, G6PD, PTPN6, L3MBTL3, PIAS2, MSMO1, TFF1, HMMR, DPF3, NR4A3, BCL2, MAP3K1, EHMT1, PKM, FHL2, TCEA2, PGK1, KDM4A, CENPT, CBX3, ARAF, ZDHHC4, HNF4A, CSNK1G1, CDC6, TAF10, GNL3, APBB1, ILK, BCAR1, NCOA3, EDF1, GDF15, CSNK2B, NCOA1, YES1, FGF8, IKBKG, RNF4, TAF7L, MERTK, ERBB2, BAP1, GTF2F1, NTF4, BMP5, CXXC1, BMPR1A, FANCG, DNAJB1, CALM1, FLT3, AK5, RET, VRK2, TP53, MTA1, CSNK1E, STKLD1, TLK2, SNRK, CBX6, TLR2, HCLS1, DUT, THOC5, DDR1, GSK3B, CHD1, SP3, TOX4, BAK1, TAF5, DNMT3A, FGFR3, EXOSC6, CDC42BPB, GNAI3, SUZ12, DCTD, TAOK2, PLCB3, ELP1, GTF2H5, PIK3R3, MST1R, CABLES2, PSMB4, HEATR6, MAPK12, ERN1, HK2, PTEN, MAPK8, PTPN1, BMP2, ZBED5, MARK2, RBBP7, TEC, NME4, SCNN1A, SRC, DENND4A, CTNNB1, SOX10, CCNB1, FBXW9, PSMC3IP, CALM3, GJA1, YAP1, BRD3, PAK1, PTGES3, NEK9, UBE3A, L3MBTL4, DNTTIP2, NR1H4, PIP4K2A, CYCS, UPB1, RRAS2, FOXA1, MTOR, TNFAIP3, SMARCE1, RIOX1, FGF20, HAT1, SOCS2, CDK9, POLR1B, EIF2AK4, PDXK, RIPK2, COA4, EIF3I, SLCO1A2, GAS1, PRLR, PAK4, RPS6KA5, IRAK1, MAP3K2, BRD8, FGFR1, STK26, IER2, EPOP, SP4, DOT1L, CDC34, ITGA3, MAPK1, LYST, GLYR1, GNA12, PIAS1, BRD2, IL6, MAP3K9, RPS6KA4, KDM5B, PPARGC1A, CDK2, TRIM24, INO80, MTCH2, PRKACB, MXD1, HASPIN, JAK2, CSNK1A1L, CSNK1D, OSR2, BAMBI, HOXC10, BRPF1, SERPINE1, ELP2, GTF2H3, TSC2, KDR, GTF3C4, ENY2, FOXO4, NTRK2, PLAGL1, AICDA, TAF6, EYA1, HSPB8, GSK3A, MLKL, AREG, CECR2, ALKBH2, SLC12A2, MAP4K5, PDGFD, NCAM2, TIE1, ASH1L, EPHB1, AURKB, CLDN4, SHC1, INTS12, MDM2, GTF2A1, PLAU, PIAS3, HDAC5, G2E3, USF1, CAMK2B, SERPINA6, STK32C, FGFR2, TAF1L, NR2F6, MAP2K7, ENO2, NCOA7, CREM, RBBP8, PTTG2, PLPP3, CHAF1B, RBKS, AKT3, GTF2E1, KAT8, CITED2, KDM4C, PTK7, LRWD1, CDC42, ULK3, BRCC3, SPRY2, GRIP1, ASS1, MEF2C, SLK, BPTF, PLK4, FN3K, NR0B1, SIN3A, DPY30, TCF20, EFNB2, HDGFL3, KAT2A, RPS6KL1, PGR, NRG1, BAZ1A, STUB1, PI4KA, CSNK2A2, CCNK, STK38L, SMG1, ING3, PTPRU, DHCR24, AXL, RAP1GAP, PKMYT1, CKB, AP1B1, ATXN3, ELP3, FBP1, IGF1R, RPS6KA1, ING4, PRKAR1A, ATAD2B, AIRE, SAFB, FOS, NME7, ASXL1, GATAD2B, HMGB1, EMG1, MSX2, MED10, RNF14, SIK2, ABRAXAS1, PNRC1, IL9, MPG, UBE2I, ESCO1, SOS2, SF3A3, CDK5R1, SFRP2, MET, NCOA4, MED17, PLK2, CSNK1G3, FOXO3, STK10, ATAD2, JUN, CBX4, PRMT2, ABL1, PSEN2, PRKACA, PROX1, APOBEC2, CHD6, IL2, DUSP1, PSMD1, HOXC8, CHRNA9, CRHR1, INO80D, ESCO2, ABCB1, ESRRG, BRD1, PDGFRB, ACTL6A, SDHC, KAT5, PHLDA1, PELP1, HSF2, HOMEZ, WIPI1, PRMT1, CREBBP, BAZ1B, VEGFC, CDK10, SIK3, MAP3K3, FBXO44, GNAQ, ADAR, INO80B, NR2C1, ERCC5, KDM3A, ROCK2, PAPSS1, ARID1A, STK4, ARHGEF15, HDAC9, LDB1, CRP, POLR2B, ART1, BUB3, TGFBR1, CKMT1B, MAP3K5, NRIP1, TAF9B, WEE1, TBK1, DDX17, CHD8, ABL2, NDRG1, AEBP2, KDM1A, DAXX, BRPF3, BRAF, CAMK4, GTF3C5, SFI1, DMPK, JMJD6, HSP90AB1, CAV1, RGS2, GABRE, KLK4, NFATC4, RPL15, AKAP13, IRAK4, GDF5, PTK2, BABAM2, PTPN2, PRKD3, THPO, TLN1, KDM6B, RPS6KA6, HLA-DRB1, CEBPB, CBX5, MAP3K12, YWHAH, KDM5A, EID1, TDG, PRDM2, RAN, ERCC6, TESK1, INHBB, PLAT, ATRX, TADA3, EPHA4, PTN, GTF2H2, EPC1, SIK1, TAF12, NTRK3, NELFB, PTMA, EGF, LIMK2, CCNT2, BAGE3, SP1, CDK7, HES1, MAPK3, DDIT3, SERPINA5, MYB, EBP, BMP6, AKT1, EPHA1, COPS5, AGK, HDAC3, MED24, SOD1, S1PR1, ST6GALNAC6, BMPR2, LYN, HNRNPA0, SMAD2, LIFR, ERH, EP400, PHKG2, BCOR, OXT, TIMP3, MAPK11, EGFR, PDZK1, CHD9, RAF1, FER, CHD1L, RFX4, PMAIP1, CHEK2, HIRA, SLC7A5, ACVR1, TEK, CHEK1, AKR1C4, NCOA2, RPS2, BCL2L11, PRKAR1B, ATXN7L3, LCOR, IFRD2, IWS1, RBBP5, HMG20B, DNMT3L, PRKCA, HOXC11, TAF13, CREB1, BRWD3, OXSR1, EIF2AK2, CSNK2A3, MAPK9, PTPRG, XBP1, PIK3R1, JAK1, NCOR2, SNRPA, FGF2, PIP4K2B, CAMK1, JUNB, FBXL19, FGF7, ANXA2, ESR2, MAP3K11, TPD52L1, SLC30A9, ERBB4, ADA, NFKB1, ASXL2, HUWE1, CCDC68, TAF9, NFKBIA, BRCA2, ARNT2, ADPRS, ITGAV, KDM5C, AXIN2, ING5, KRT7, TAF15, ATM, GNAS, TYK2, CELSR1, RGS3, PKN1, RIOK2, PNRC2, ZNF230, PA2G4, EPHB3, LIN28A, GNRHR, NTF3, PKN2, GAS6, NCOR1, ZNF398, POU4F1, RB1, ABCA3, CHD3, BCL2L1, STAT5A, AKT2, SMARCA2, ADK, FN3KRP, TMBIM6, TRRAP, KDM2B, HOXB6, FOXO1, HOXC9, TOB1, EEF1A1, HDAC1, CSF1R, GADD45A, EZH2, SAFB2, ACTR5, MAP2K4, NDUFA10, MAP3K4, DZIP3, VEGFD, JUND, ATF2, CARM1, MINK1, B4GALT1, CBX8, JAK3, FLYWCH1, GREB1, MAP3K8, TP53RK, HJURP, PLK1, CALM2, AAK1, STK35, RBM23, BRD7, BRWD1, CTBP2, GNA13, ALCAM, CILK1, STK3, MAP2K1, MED1, TCF4, PRKG1, MAP2K3, ARNT, INO80E, ITPK1, MED16, KIT, BOP1, ATR, BRDT, HDAC7, RXRA, RPS6KB1, CNBP, PMVK, POU4F2, BAZ2A, ZEB1, PRKCD, IER3, HDAC2, HSP90B1, KDM4B, BAHD1, HDAC6, NTRK1, ARID2, PTPN18, MAD2L1, CUL4A, SAP130, MAP3K13, SYK, CDK5, CHD4, SPHK1, DDX18, STC2, ADCK1, MAP3K20, SMARCD1, CAMK2G, FLT1, SATB1, MYC, NRF1, PIP4K2C, TAF2, SHC3, RBFOX2, CBX2, GNAI2, VRK3, TAF7, BMP2K, EP300, BIRC5, FIZ1, CHD5, ACVR1B, RPS6KA3, ASXL3, BRD9, MAP2K5, STK24, POLR2C, INSR, CLK4, SNAP29, CBX7, SHMT2, H3C14, MARK3, DNAJA2, CD34, FGF13, PIK3R4, FKBP5, SPRY1, TTK, GPC6, SLC37A1, CCN1, HOXD4, PAK6, EGLN2, NEK2, EPHA7, PCK1, EPHB6, PRKAA1, NR2C2, CDK6, ERG, HDAC8, AR, TNNI2, DIDO1, HDAC4, FKBP2, CTBP1, TNIK, MAPK13, SULT1A1, THRB, GNRH1, DTX3L, DNMT1, DDR2, TRIM59, NFYA, MED7, KDM3B, GRIA2, ETNK1, CDK4, ISL1, ERBB3, TIMM17B, ABRAXAS2, REXO4, TACSTD2, MARK4, GTF2A2, MYLK3, GNB1, LNX1, EFEMP1, CDK2AP1, KRT8, SGK3, PTGS2, KDM6A, PSIP1, TAF1C, PSMC5, PHF11, CCN5, GADD45B, ZNF267, KHK, CNOT1, SET, BMP4, HEXIM1, CDYL, CTNND1, JMJD1C, IRS1, ASAP1, TGFA, HMGB2, JMJD8, NPR2, CHRAC1, BAG1, POLR2D, NME3, DPF2, BLK, IKBKB, HDAC11, EYA2, PIK3CG, ALK, DDX54, PIKFYVE, TRIM28, EZH1, PDPK1, CDYL2, HELLS, TAF4B, MAP4K3, CDK16, ADPRH, HSPD1, FGF4, GFER, PRKCZ, KRT6B, EIF3L, CDCA7L, NEK3, DYRK1A, CUEDC2, DNMT3B, DUSP6, LBR, FKBP4, DSCAM, GAB1, CSNK1G2, C14orf93, CLK2, AURKA, MNAT1, EPHB4, ADD2, SMAD3, PLAA, MAP2K2, L3MBTL2, STRADA, ALKBH3, GPS2, JARID2, BDNF, CLOCK, DDX20, SMC2, CDK1, SMARCA4, CSNK1A1, DCK, HCFC1, EPOR, CSK, SREBF1, FLT4, CLIC2, FYRD1
Column: MSB-15-e8323-s002.xlsx-9_Published_DU-SR_interaction-Unnamed_2
Caption: the pairwise interactions that pass all four steps described above, is scale‐free (Fig 1C, **Dataset Table EV2 and EV3**)  Dataset Tables EV2–EV26 and EV28–EV35  Click here for additional data file

Paper: PMC6413886 (part 1 of 2)
